Gene lists read by software from the paper's tables and supplementary files (Rummagene). Names were converted to human gene symbols, whatever the organism studied; row order is not kept.

Genes (23): FBXL3, RORA, RORC, CUL1, NR1D1, SKP1, BMAL1, CRY1, CSNK1E, PER3, CRY2, CSNK1D, RORB, BHLHE40, CLOCK, PER2, BTRC, NPAS2, TIMELESS, RBX1, PER1, BHLHE41, FBXW11
Column: fgene-16-1539090.nxml-TABLE_3-Unnamed_0; fgene-16-1539090.nxml-TABLE_4-Gene

Genes (8): BHLHE40, FBXL3, RORA, CUL1, RORC, BTRC, PER3, NPAS2
Column: Table1.docx-0-Gene

Genes (8): RORC, SKP1, CRY2, CUL1, RORA, PER3, PER1, RORB
Column: Table1.docx-1-Gene

Paper: PMC12174421
